Paper: PMC13397828
Source: Rummagene, which extracts columns of genes from supplementary tables. Genes are given as human symbols even where the study used another organism, and not in the table's order.

Column: ADVS-9999-e76600-s001.docx-21-Ref_No; ADVS-13-e76600-s001.docx-21-Ref_No
Genes (16): FAU RPS13 RPS15 RPS16 RPS17 RPS18 RPS19 RPS20 RPS21 RPS23 RPS24 RPS25 RPS26 RPS27 RPS28 RPS29
